Gene lists read by software from the paper's tables and supplementary files (Rummagene). Names were converted to human gene symbols, whatever the organism studied; row order is not kept.

Genes (19): DPPA3 FIGLA GDF9 IFITM3 MCAM MYH11 NOBOX OOSP2 PRDM1 RERGL RGS5 SMC3 STAG3 STRA8 SYCP3 TAGLN ZP1 ZP2 ZP3
Column: sxac015_suppl_Supplementary_Material.docx-4-Gene
Caption: support the existence of OSCs and/or active oogenesis in adulthood across species,6 including humans7-15 (**Supplementary Tables S1–S3**)  Click here for additional data file

Paper: PMC9199849
